Paper: PMC9936314 (part 5 of 7)
Gene lists read by software from the paper's tables and supplementary files (Rummagene). Names were converted to human gene symbols, whatever the organism studied; row order is not kept.

Column: Table_6.xlsx-dmp15-gene
Caption: 5 clusters. 1478 differentially methylated genes and 5260 differential methylation sites were uncovered ( **Table S6**)  Click here for additional data file
Genes (1125): ABTB2, ITPK1, POLE4, PCDH1, FGR, SGK1, SNAI1, SHH, SMAD3, CREB3L1, SLC5A8, TFAP2C, SLC1A4, DDC, AKAP6, GCG, CFTR, CSNK1G2, OAT, PCSK6, PTK6, RBCK1, IGFBP2, HMGA2, ITIH2, NFIX, TMPRSS2, ACSL3, BCAP31, DLX1, GDNF, ACTN4, FZD5, PRKX, DBH, TREM2, EDEM1, VCAM1, CENPA, ATG4D, P2RY1, ST3GAL1, IRF8, PFKP, LARP4B, HLA-G, MCAM, LTB, ESR1, MAPK1, ETV6, HADHB, NOD2, FA2H, MCF2L, ACTN1, ELANE, TXNRD1, RAC1, IGFBP6, LIMS2, CDH3, DAB2IP, PUF60, FXYD5, DAXX, AMPD3, FLT4, MTCH1, ITGA2, LAMP2, CEBPG, ARHGEF6, C4B, MFGE8, UBE2C, ASIC2, FATE1, PPP1R13L, KIF1B, MT3, ANTXR1, CTSC, TBC1D9, SST, ALOX15B, HCK, TRIM35, BCL2L11, TSLP, SH3RF1, PERP, MGAT1, IGBP1, CRLF1, MAP4K4, ARHGEF3, SYNC, NR2E1, TNFRSF10C, CSF2, PRICKLE1, NCOA1, DNMBP, PDHA1, YY1AP1, TESC, ATP6V0A1, EIF2AK2, CLEC7A, SERPINB2, FRZB, MTOR, NFE2L1, BIN1, BRAT1, SCRIB, CDC25A, TNFRSF1A, CD74, CD8A, MERTK, FABP1, CHI3L2, BMP5, ABR, CNR1, ZNF385B, EDAR, POLR1D, NCOA4, RYR2, NEDD4, CREBBP, ATP8B2, ELMO1, GATA2, KRT8, A2M, MEF2C, SEMA7A, GTF2B, PKN1, EIF2AK4, RALGPS1, ZDHHC3, PPP1R8, CRKL, ANKRD11, RPS6KA2, RGN, PDK2, DNALI1, TCF7L2, EYA2, CDK4, ALB, SQSTM1, MICALL2, CIDEA, ARHGAP18, GRIN2A, UACA, GRID1, PRKAB2, SLC6A6, DOCK1, PIK3R1, RIN2, PDE4DIP, NEURL1, TM4SF1, MAG, APOE, SFRP1, SPP1, PRKCA, SHC1, SELENBP1, EHBP1L1, WWC1, TMTC4, PRKD1, CACNA1D, ELP3, PAX7, ARHGEF1, ACACA, ABI3BP, LRP2, RTKN, PAX5, AVEN, GPRASP3, HPN, USP36, CTCF, PPP3CC, NHERF1, HELZ, ALOX15, PTPRE, JAZF1, FHL2, IL20RA, FFAR4, AKAP13, LCP2, PRKAR1B, EDA2R, ACER2, CELF2, GRIK5, NCK2, ATG5, AR, WT1, MSN, PDE3A, GIMAP2, ECE1, SLC22A23, ZYX, ABCC1, CRH, UBE2N, HLA-DQB1, NDRG1, NOX3, TCTN3, STAT6, COMP, ADCY10, ALX4, NFATC1, ROBO2, PALD1, CCND3, ITGB8, CX3CR1, EIF4EBP1, GRAMD4, HGF, RTN1, SLC16A7, DLC1, WDR45, BCL2L1, PAX2, IL1RAP, ABL1, GSTO1, UVRAG, AMMECR1, PGD, GALNT2, ACVR1C, VWF, RAB33A, FNIP2, AGPAT1, PTGFRN, LOXL1, DLL1, BBC3, OXSR1, GRM5, TNFAIP1, ACTN2, MAP1LC3B, IGF1, LASP1, PDIA4, IL2, FHIT, ELF4, PIP, PANX1, PTK2, HLA-DPA1, FOXP1, SOS1, TPD52L1, CACNA2D3, ZEB2, NLK, AHR, BMAL2, CNTFR, USP31, EYA1, ASAP1, PLEKHO1, ALK, RASSF5, AKR1B1, DAPK1, TBCB, ARRB1, VASP, NLRC4, PARP14, MYH9, SLC11A2, AATF, ARPC1A, ADAMTS1, RASSF2, CP, CHMP2B, CASP1, MTNR1B, TFAP2B, MED13L, SLC30A10, GNGT1, NUB1, PXDN, TRIM2, PLA2G1B, HOXD9, NOX1, PAK6, TWIST1, USP28, GHRHR, SPTLC3, PIK3R5, CASP12, SIRAL2, UNC5D, SIGLEC5, NLRP3, TCF3, ATG7, PPP1R10, ARHGAP25, TNFAIP8, ACTB, DRAXIN, AMPH, BTG3, TICAM1, ZFP36L2, GAS1, MITF, DSC2, DRD3, PLAGL1, KIFC1, ERBB2, ZNF507, SPON1, ACVR1B, NMT1, RPTOR, JAK3, DUOX1, COL15A1, SOCS2, RUNX2, PDE1B, AGER, AKT1, PIM2, MAPK8IP1, SLC25A27, PROM1, MYO18A, RHBDD1, VAV2, PDCD1, TBX1, PRDM2, MTHFD1L, GCLC, ADCYAP1, MGMT, ADA, PARVG, PACS2, KCNB1, LRP5, CCM2, HRAS, KIAA0930, ACKR3, ARHGEF16, CUL3, MEGF10, IFNAR1, CLU, PDAP1, COX6C, GPD2, SHANK2, SAP30BP, TERT, LAMP1, XKR6, IHH, MAGED1, SLC39A10, TNFRSF19, WFS1, RBMS3, FBXO21, NRXN3, MAP2K6, CDIP1, GJB2, ESPL1, KYNU, GLI2, PDE1A, RIN3, HNMT, MTCL1, ITGA6, BMPR1B, PAEP, NRBP2, PRSS23, AMBRA1, BTC, PRDM9, AEBP1, UCN, DEPTOR, COX7B, LEF1, RXFP2, HSF1, JDP2, PEX14, PLEKHF1, GSDMC, GNA13, PPARA, MYOCD, RNF213, EPAS1, THBS2, CTSH, RXRB, SFRP2, RASSF7, C3, LRP1, THSD7A, FAIM2, PAPPA2, RTN3, ARHGEF4, ST6GALNAC2, TRPM6, HS6ST1, HLA-DRA, GJA1, BCL11B, INPP1, ITPRIP, ITGB4, OXR1, CRADD, EFNB3, GHSR, SLC38A1, MNDA, UMOD, FBLN1, CCR7, TOX3, PTGIS, ERC1, COL17A1, ATP2A3, SIAH2, PRLR, OBSCN, SLC12A9, IRF7, FCAMR, ATCAY, PLEKHN1, BCL2A1, BNIP3L, RASSF6, PLCL1, FLNA, GABRB2, ITPR3, MAPK8, GNG7, BIRC3, JMY, CLEC4A, HIPK2, ARG2, TMEM74, ELK1, EPHA2, ATG16L2, MNAT1, BRAF, COL6A3, STAB1, CYCS, MPPED2, VOPP1, KRT20, TGFBR1, PTGER3, USP10, AKAP12, STXBP1, ACER3, MINK1, PLOD3, FSCN1, STEAP3, MPEG1, ADRA1A, MET, HNRNPF, BUB1, PTPRC, TFR2, ARHGEF17, TPM3, PRKAB1, PREX1, SKAP1, CARD10, GLI3, BCL2L14, TNFRSF10D, DNMT3A, MYC, AGT, NUPR1, RASA3, PAK1, ZBTB4, LHX3, CARD9, EEF1A2, XKR4, STK40, IL7, CHST11, BEX2, SLC2A1, CLIC4, SLC9A1, WNT16, ITPR1, ANP32B, TMEM200A, RET, FPR1, HIP1, ADAM11, EN1, CLK2, APRT, SRGN, SLC6A12, TMED10, SH3KBP1, PRCC, RNF157, CIT, IL16, DUSP5, TBXAS1, CCNB1IP1, GJB6, NEK6, GRIK2, FBXW7, HGS, COL4A2, SQLE, CYFIP2, CLDN8, ITM2C, ATG12, ESRRG, FGFR1, CRHBP, PIGR, PRKACA, G3BP1, CARD14, FMO1, LAPTM5, ADAM10, GPT2, STK26, MBTPS2, NKX2-3, FGD4, VSNL1, RAB2A, HTRA1, DPEP1, IL17A, SEC63, ATRX, ZMIZ1, NKX3-2, SIVA1, YAP1, ARAF, TGFB2, CD3G, TP53, SLC1A5, IKZF1, MECP2, CHMP4B, ZMAT3, HMOX1, CHIA, HLA-DRB1, AIFM1, NTRK2, ST8SIA4, IRF2, PRKCZ, FAXDC2, IGF1R, DHRS2, MAGEH1, SIRT4, UQCRFS1, CARD18, CDC42, MAEL, ARNT2, GAK, PRDX1, GAS2, CD44, YBX3, OGT, SRP9, BIRC7, TGFBI, LTK, ARVCF, PLEKHG5, TH, QTMAN, NPM1, RPS6KA3, CARD11, BIK, AGAP2, KRT14, TIE1, FGD2, PROC, PDPN, HGFAC, NR1H3, APC, FYN, COL1A1, PAK4, GRN, DNASE1L3, NOS3, IRAK1, PIK3CG, ACVR1, CADM1, TP53AIP1, FBLN2, CD5L, ZC3HAV1L, FAF1, FGFR2, AKNA, STPG1, ADAMTS3, PRKCH, NR1H4, HDAC4, ADIPOQ, WNT5A, YWHAG, PHLPP1, KRAS, SLC6A3, ATP8A2, ZBTB7A, DNAJB6, TBX3, CASK, VIP, IKZF3, SLC7A5, ATG13, NRXN2, CAB39, ITGB2, NPC2, APOB, PAX3, RNF216, SREBF1, CCNH, BTRC, EGFR, SERPINA1, MICAL1, KTN1, PDGFRL, RUNX3, ARL4C, BTK, CUX1, RTN4, MAP3K5, CYFIP1, TNFAIP3, SACK1F, TRAF7, PRB1, ETS1, RASGRF2, FMN2, CHL1, DPP4, TNFRSF1B, IL1B, SNAI2, NRG2, SMO, CECR2, KPNA1, SLC6A1, CD40LG, MPO, GRID2, ITGB5, MRAS, GPR65, HDAC1, TIAM1, GREM1, CTSS, FRMD3, KDM2B, TOR4A, BRSK2, FBN1, DPF1, TXNRD2, C1QA, TP63, FOXO1, RAB8B, ST14, WDFY2, EIF2AK1, VTCN1, APOD, ARHGAP1, SPINT2, SEMA6A, TP73, NOD1, ZC3H8, EFNB1, NTN1, DRD4, CD40, NLRP2, PDCD10, FCMR, SLC4A1, C3AR1, SOX8, PRKAA2, IL1A, GNAL, MMP11, DUSP9, NTF3, ZPR1, YBX1, C7, PMEPA1, ACSL5, ELMO2, NGEF, DST, FOLH1, GFAP, CASP8, FAM171A1, DAPK2, TFPI, MED1, NRCAM, CDH6, TMEM117, SLC16A2, SEMA4D, DPP8, ZBTB16, NOTCH1, SLC1A3, HIC1, EVA1A, EXOG, ADAM12, DYNAP, EML4, APBB1IP, CNN1, NSMF, TRIO, ITPKB, LY96, OXCT1, RALB, NGB, DCDC2, ENPP2, WNT4, HTATIP2, PSMB9, COLEC11, MECOM, PRKCQ, IGF2R, HMGA1, CACNA1I, NLRP7, RHOD, SIGLEC9, GNPNAT1, EDNRB, MAP2K1, TMEM243, LDLRAD4, PRDX4, ITCH, BHLHE41, PML, NONO, GIMAP8, BFAR, ANXA1, SLC9A6, FOXO4, GAPDH, ALOXE3, KALRN, HSP90AA1, GFRA1, TEK, CCL11, RIT2, TIAM2, CAPN13, GABRE, ANGPT1, CLC, KCNIP3, SLIT3, CYTH1, ATG9B, COL14A1, PRNP, SMARCA1, PKHD1, GOLPH3, COL1A2, CTTNBP2NL, PLK5, TMEM263, RNF130, CPEB3, SLC25A16, PCP4, MMP12, PTPRN2, ANXA2, CD36, ATOH1, PCK1, UNC5A, EYA4, ZSCAN9, XIAP, PPARGC1A, TNS4, WNK3, SP1, LPL, NME5, ANXA4, ACTN3, CDC42EP1, SERPINB13, C1QB, BLCAP, ANO6, PALM, CLDN1, WIPI2, AUTS2, IKBIP, SGMS1, NEBL, SH3RF3, VASH2, AIPL1, COL5A1, SHC3, PSEN2, ITGAM, MVP, EPB41L3, SCML1, CMTM7, ARHGEF12, ANP32A, DHCR24, ZNF711, SYNGAP1, LDLRAD3, PIK3CD, FEZ2, VCAN, HAMP, BRD4, PRKAR2B, ADAM8, TFAP2A, CYBRD1, DEDD2, CASR, NLGN4X, ARHGEF9, CLDN3, CCNA1, SYTL2, MYLK, IVNS1ABP, UNC5C, LPCAT1, SULF1, LARP4, DLX4, ACSL4, NUAK1, NOX4, GFRAL, TXNIP, CLPTM1L, DSCAM, ABTB3, SMAD1, UBE2Z, CFLAR, ERBB4, RGS1, MGLL, RETN, UBE2A, EN2, NANOS3, RAPGEF2, HCLS1, PNMA5, PTTG1IP, KL, DGKQ, SEMA5A, CAPN1, FHL1, NTSR1, RFTN1, SH3RF2, HPCA, TIMP2, ITGA7, YWHAQ, LPIN1, PRKN, TFAP2D, GZMA, PPIF, HDAC6, NISCH, AREL1, NRG1, AXIN1, LEP, ARL6IP5, LGALS7B, PPP1R12C, PRKCB, CPEB4, WWOX, PRELP, SPATA2, TFDP1, PAK3, USP4, LRBA, GCH1, FAP, ARNT, EFNA1, CSNK1A1, YWHAB, PBX1, TRAF3, CDKN1A, MSR1, GATA6, CCDC93, TNFRSF8, OLFM1, FAN1, BMP7, FAM162A, INPP5D, PNMA3, CORO1C, TSC22D3, NRP2, NFE2L2, P2RX7, BCL2, GSTA1, TSC1, CUL1, PRKCE, GRK5, N4BP1, CSF2RB, GCLM, MYO1F, CACNB2, ENOSF1, THRB, GGH, LDHD, DOCK2, GRM4, KCNMA1, NAPEPLD, IGFBP1, CXCL2, ROPN1L, MCL1, DUOX2, PRAMEF20, GPNMB, EPS8L1, GLO1, PPP2R2B, VNN1, VWCE, TCHH, CAPN8, DKK3, INHBB, IMPACT, NT5E, SOAT1, CALB1, SERPINF1, VSTM2L, BMP2, IL6ST, KLF11, STAMBP, LGALS14, PRKDC, FGD1, WDFY3, FRS2, GDF6, MCF2, LAMP3, MYOF, RARG, MS4A6A, ADCY1, SYP, MUC1, SLC75A1, CAPN2, KDM1A, ZMYND11, HIF1A, PTPRK, DUSP6, SERPING1, NRG3, SEMA3B, NUAK2, MIA3, SLC7A11, BNIP3, ALDH3A1, CXCR3, LYN, PPP1R9A, DOCK11, FAM3B, RPS6KA1, TAF9B, ADORA1, MAX, MAEA

Column: Table_6.xlsx-dmp23-gene
Caption: 5 clusters. 1478 differentially methylated genes and 5260 differential methylation sites were uncovered ( **Table S6**)  Click here for additional data file
Genes (257): FLT4, FNIP2, ANP32A, DLX1, WFDC2, PCK1, THRA, DYRK2, PTPRN2, SLC6A12, MEGF10, ITIH2, ATG16L2, CKAP5, FGF20, ECE1, GPT2, AKT1, GBE1, SLC30A10, QSOX1, TSC2, PRELP, TP73, CAMKK2, FZD9, TNFRSF19, ETV6, IGFBP2, ITGA7, GLRX2, BFAR, STK10, PIK3CD, WDFY3, EDEM1, ZCCHC24, CHST11, HS6ST1, TRAF1, PRKCQ, CNTFR, AGAP2, ATP8A2, OPN3, THSD7A, ATG7, CARD11, JADE1, SLC4A1, SELENBP1, VOPP1, PTPRE, RNF183, AXIN1, GAL, PLAGL2, SMARCA1, ENO3, COL5A1, RPTOR, EPAS1, GLI3, AEBP1, MED13L, PRKD1, ITGAM, CELF2, TIMP2, DOK3, APLP2, BRSK2, CLK2, KCNB1, FYN, VWCE, ST3GAL1, SULF1, ARG2, TGFB2, MECOM, RTN4, AKAP13, PICALM, CRH, PRKCH, RAB2A, NLRP6, IRF2, NUAK2, DAPK1, PRKAR1B, NOTCH1, SP3, MAP1LC3A, GAS2, GDNF, BLCAP, MAP3K12, ELMO1, NTSR1, AVP, IGF1R, GINS2, GABBR1, LPL, DOCK1, ACACA, EN1, FRS2, LHX4, MAG, TBC1D2B, RASSF3, BMP4, RALGPS1, QPCT, ABTB2, NRP2, FGD4, APOE, TNFRSF11B, XRCC2, PRKCB, ARNT, STK24, RASA3, CXCR3, FMN2, PLEKHG5, RUNX3, ANKRD11, RAB33A, FOXP1, OAT, ERC1, SHANK2, CAMK1D, ACTN3, MGMT, BCL2L1, CAPN2, ABL1, BMPR2, UNC5B, BMF, CPEB3, TIAM2, EDAR, AEN, PRKCZ, HMGA2, DPEP1, PRKCE, SLC22A23, PFKP, CYTH1, ARHGEF17, ABR, MAPKAPK5, PAX3, SIAH2, NDRG1, AIM2, ACVR1, TPD52, ATP8B2, BNIP3, CNP, CAMK2A, ALDH3A1, PPP2R1B, AGO4, PARP12, MTCH2, TNIP2, BTG2, FAF1, USP36, GSTA1, NGEF, IRF7, PPP1R10, ESRRG, TH, IRS2, FEZ2, SPDEF, ARL6IP5, PPARGC1A, RUNX2, ANXA4, GNA13, ARRB2, FBLN2, PRICKLE1, SLAMF8, RIN3, RPS6KA2, GAA, NFATC1, AR, GNG7, CUX1, EFNA1, FSTL1, ZMIZ1, LCK, VAV1, TFDP1, PRKCA, PAK6, MMP11, SMAD6, DNMT3A, QTMAN, PROC, DLGAP1, MIA3, TJP2, PNMA5, HDAC4, CARD14, SMAD3, CD44, TXNRD1, ITGB2, LRP5, MAP3K5, DST, NKX2-3, PTK2, PRLR, FBXO21, RGS1, PPP1R18, HTT, GALNT2, ERN1, ARHGAP18, CLDN10, MFF, LOC728392, WWC1, ZEB2, SLC1A3, DKK3, CLU, NRXN2, ADCY10, HTRA1, CFLAR, EEF1A2, CIT, PMEPA1, SEMA6A, PXDN

Column: Table_6.xlsx-dmp24-gene
Caption: 5 clusters. 1478 differentially methylated genes and 5260 differential methylation sites were uncovered ( **Table S6**)  Click here for additional data file
Genes (503): RUNX3, ITGAM, CLPTM1L, NTSR1, GLI3, JAZF1, KRT13, CPEB4, EPS8L1, SEL1L3, IL6R, C4B, KIAA0930, WWC1, FGFR2, ITPKB, DSC2, TBXAS1, CAPN1, KLHL3, SP1, CASP8, EHBP1L1, GPD2, RTKN, CD69, IGF1R, MAP4K4, TP53AIP1, ARHGEF1, UNC5A, MGLL, VCAN, TRIO, RNF130, FZD9, AKAP6, SGK1, ARHGEF6, COL15A1, ZBTB7A, BCL11B, ARHGAP10, ARVCF, THSD7A, ALB, SULF2, SPP1, NKX2-3, CORO1C, FRZB, IGFBP2, PLD3, SIRAL2, CRADD, DLX1, MAX, PLEKHN1, WT1, FGF2, AKAP13, FBXW7, ABI3BP, SPI1, CAMKK2, NGEF, KIF1B, MSN, SFRP2, NUAK1, GRID1, HCK, ERC1, PALM, CDH3, CALB1, C3AR1, FOXE3, CREBBP, ANKRD11, BCL2, MTOR, ATP8A2, PTGER4, TBC1D9, HIC1, NTN1, MGMT, NFE2L1, ZBTB4, PRCC, LIMS2, DOCK1, COMP, PRNP, LTK, LPIN1, FSCN1, NPC2, PAX7, ARNT2, ABR, AGT, MME, TNFRSF19, PICALM, WNT4, ARHGEF19, HDAC4, PAX5, ARPC1A, NRBP2, TNS4, IHH, DOCK2, GABPB1, AKT1, MSX1, SLC6A12, TEK, PTK2, CELF2, ITPRIP, PANX1, PTPRE, MAPK8, SKAP1, CYFIP1, GAS1, MYOF, PRKX, PDIA4, DNAJB6, MERTK, LARP4B, CARD18, BMP4, DPP4, TGFB2, FAM171A1, TP63, IL1R1, CDIP1, BIK, NUDT4, ZMIZ1, ARHGEF3, SPATA2, ARHGAP25, AKAP12, VWF, PDCD10, MCF2L, VOPP1, SHANK2, MAPK8IP1, RAC1, TIE1, SNAI1, P2RX1, DST, LGALS7B, PPP1R13L, MICALL2, NUPR1, FAIM2, MYO18A, NISCH, AGPAT3, TFAP2A, EYA4, MEF2D, ACTN2, CD8A, CAMK1D, SMAD3, RASA3, SRF, WWOX, ERICH3, GPNMB, LITAF, KALRN, GRAMD4, CXCL12, ROPN1L, PRKAR1B, PACS2, GALNT2, STXBP1, UVRAG, ADAM12, TNFSF10, BNIP3, CARD9, P2RY1, SLC1A4, PIH1D1, CAMK2D, WNT5A, MECOM, ATP2A3, TNFRSF1B, MYLK, SNX8, ELP3, CECR2, PAK6, DGKQ, BARHL1, ENPP2, TGFBI, LHX3, APOH, NKX2-5, HRAS, PNMA2, NTRK2, CACNA1D, NRXN2, IL1B, GDNF, SOCS2, PBX1, MT3, SLC9A1, EN1, CDK2AP1, TFAP2C, CUX1, STAT6, ITPR3, FAXDC2, COL1A1, CD1D, SLC25A16, ASAP1, CCND3, OPN3, ABTB2, ITPK1, RTN1, NLK, DNMT3A, CDH2, RNF216, RAPGEF2, RARG, TNFRSF1A, PRKCA, AVEN, IL16, RASSF5, COL17A1, DAB2IP, ETV6, NEBL, USP31, TXNRD2, PDE1A, ZEB2, COL1A2, RPS6KA2, TWIST1, CRLF1, RYR2, CRH, POLR1D, DPP8, SMO, AGPAT1, FRMD3, KLHL24, PRKCB, FA2H, VAV2, RUNX2, ESRRG, EXOG, CSF2, AVP, WNT10B, ARHGEF2, CCM2, GNAL, FHL2, ARHGAP1, IL31RA, PLEKHG5, HCLS1, RTN3, SELENBP1, MTCL1, CDH5, CTCF, TP73, SGMS1, PML, LDLRAP1, AXIN1, ARHGEF4, AEBP1, RGS10, INPP1, BTG2, PRKCZ, COL4A2, NLGN4X, CACNA2D3, ANXA4, BTG3, HS6ST1, TMED10, CUL1, HMGA2, ARHGDIB, SVEP1, TBX1, CIDEA, ITGB4, HGF, ITGB8, GRN, KLF11, SFRP5, HRK, TERT, YBX3, NHERF1, SLIT3, IKZF1, ANP32A, RBMS3, DAXX, TFAP2B, AKT2, CFDP1, FHL1, SLC1A3, ACSL5, YAP1, GDF15, BMP5, LDHD, PAX2, LRP5, ACACA, ALK, UBE2N, DAP, RAB7A, MCAM, PTN, SFRP1, PIK3R1, EYA2, SOS1, IKZF3, ACTN1, SEMA6A, TCHH, PAX3, GPRASP3, SERPINF1, HSF1, PDK2, ADAM11, SACK1F, GSTO1, NT5E, SST, ZMAT3, EVA1A, WIPI2, NFE2L2, UCN, NOTCH1, ARHGEF16, ASIC2, GNG2, ZNF385B, PRKDC, VAV1, APC, GLO1, PDPN, ZMYND11, LPCAT1, PTPRZ1, NFATC1, ARHGEF12, NGB, MET, VASH2, NOX4, SLC6A3, GLI2, PPP2R2B, KCNB1, PUF60, NRG2, XKR6, ATOH1, HTR7, FGF8, ARHGEF17, TMEM117, PEX14, ALOX15, CDKN1A, TRIM2, ABTB3, DAPK2, KCNMA1, SLC30A10, PRKCE, GCG, MYO1F, NTF3, TESC, ACER3, HNRNPH1, TBX3, FGD2, PLEKHO1, CYTH1, MEGF10, NDRG1, ALDH3A1, BLCAP, DKK3, HPCA, GHSR, AP3B2, WNT16, PLK5, RNF152, DUOX2, EPAS1, MUC1, RPTOR, ANGPT1, USP36, GJB6, EGFR, PPP1R9B, CARD11, CARD10, APBB1IP, CSF1R, ELMO1, TNFRSF8, CHST11, CARD14, HMOX1, PARP14, SYTL2, LTB, DEDD2, AUTS2, PHLPP1, DNMBP, ANO6, GATA3, SYNGAP1, LDLRAD3, RIT1, AATF, PROK2, GIMAP8, AIFM3, PRDM2, ST3GAL1, GFRA1, TPBG, GDF6, RAB33A, BRAT1, SLC6A6, CDK4, NFIX, CNTFR, BRSK2, ITGA4, MPPED2, MGAT1, FAM3B, CASP12, IL17RA, PDAP1, PTPRN2, ABCC1, EIF2AK2, GHR, PAK1, P2RX7, TPM3, RARB, IVNS1ABP, FYN, DEPTOR, MAEA, EDAR

Column: Table_6.xlsx-dmp25-gene
Caption: 5 clusters. 1478 differentially methylated genes and 5260 differential methylation sites were uncovered ( **Table S6**)  Click here for additional data file
Genes (958): DNAJB6, ZYX, ANP32A, CLDN3, STAT6, CELF2, NCK2, IL2, TCHH, PAX7, CADM1, SHANK2, TPM3, GNA13, ARHGEF1, ARG2, AP3B2, PAX5, TNFRSF19, DYNAP, AKR1B1, PTK6, GRAMD4, ACTN4, MFGE8, ALKBH7, PRKAR2B, AREL1, IKBIP, RNF152, PANX1, HIC1, ARHGDIB, DSCAM, AGPAT1, GSTA1, PRSS23, CCM2, RNF130, DAB2IP, TMPRSS2, BNIP3, TNFRSF10C, ATG13, HPCA, CDIP1, ABCC3, PROK2, HNMT, HELZ, SYNC, DUOX2, MTCH1, TCTN3, YY1AP1, DAXX, ITPR1, DAPK2, CNTFR, BTRC, ZPR1, VWCE, ADAM12, SH3KBP1, MT3, LTK, PDK2, DEDD2, RAC1, ADAMTS1, PRKDC, TBC1D9, CNN1, EIF4EBP1, ZDHHC3, FHIT, DYRK2, PRKD1, FMN2, THSD7A, ENPP2, NTF3, ESRRG, PKIB, DEPTOR, MPEG1, ARNT2, USP10, RASSF6, SRF, GGH, SLC30A10, JAZF1, HNRNPH1, SNAI2, HTR7, TGFBR2, TNFAIP8, ALDH3A1, FGD2, ZMAT3, C4B, PAX3, PPP1R18, PALD1, LEF1, NEBL, TWIST1, BRAT1, CXCL12, CLC, PDIA4, NOX3, EDAR, NFATC1, TGFB2, ITPR3, TFAP2B, RAPGEF2, BCL2A1, RNF213, SMAD1, COL4A2, ADAM11, TMEM74, CD44, EYA2, TRAF3, MSX1, JDP2, EYA1, ST3GAL1, PARP14, UNC5C, DRAXIN, PIAS4, PLOD3, THEMIS2, TCF3, HIPK2, NAPEPLD, ATP6V0A1, GPT2, GCH1, ARHGEF12, TRIM2, PRKACA, MTHFD1L, FHL2, SQLE, ECE1, ACTN3, CLDN1, MYOF, KDM1A, MNAT1, DST, FAM3B, MAP1LC3B, CAPN1, CAPN13, PAX2, HSF1, RIN3, ALOXE3, RGS10, FRMD3, LGALS7B, PTPRK, NISCH, LAMP3, TSC1, WWC1, CDH3, CTCF, ATP8A2, TP63, TIMP2, THBS2, PCSK6, NRG2, TNFSF10, ESR1, ACSL3, PRKX, NOX1, SLC32A1, IRF2, HTATIP2, PIP, DLC1, NLRP6, TBX3, ZC3HAV1L, LARP4B, PTPRN2, SLC6A1, CCNA1, MYO1F, FBLN2, TEK, XKR4, UBE2N, S100A4, SMC5, PPP1R12C, LOXL1, PLAGL1, NRCAM, FGFR2, SLC75A1, CD36, OXCT1, SLC2A1, CFDP1, SMO, FRA10AC1, FAN1, MLKL, DPP8, WNT4, SELENBP1, INPP1, HLA-DQB1, RYR2, DAPK1, MPPED2, GCG, GALNT2, LHX4, LAMP1, LIMS2, PRKCA, CARD14, PHB2, NPC2, RTN3, EVA1A, SPP1, ANP32B, DUOX1, ETS1, PKN1, TIAM2, SLC25A16, ALOX15, ARNT, BTG3, NLK, RBMS3, PRKCE, MGMT, N4BP1, NUAK2, PRKAR1B, RHOD, RPS6KA1, AVEN, PMEPA1, PLEKHG5, CHST11, ARL6IP5, GHSR, NEK6, ITCH, NT5E, LHX3, SERPINB13, APOD, CYFIP2, BNIPL, NRXN3, AGAP2, DOCK1, RAB8B, TP53AIP1, FGD4, UNC5D, YBX3, BIN1, LDLRAD3, STAB1, MIA3, GRIN2A, PXDN, ITGAM, UCN, MEF2D, SPON1, STXBP1, MYOCD, CASP12, SACK1F, SULF2, TFDP1, CENPA, UVRAG, MMP11, RBCK1, KYNU, GPNMB, PIK3R1, TERT, RUNX3, NHERF1, KITLG, DPEP1, BTK, NSMF, LRP2, BACH1, SMAD3, LRP1, P2RY1, SFRP1, TREM2, HGF, SEMA7A, ITPRIP, ROPN1L, CLPTM1L, ZSWIM2, SLC1A3, SLC9A1, SERPINA1, RHBDD1, ANKRD11, GLI2, VIP, A2M, SPARCL1, DAPL1, TFAP2D, DKK3, AGT, TNRC6B, RTKN, GNAS, NFE2L1, AVP, SERPINF1, TPD52, G3BP1, YWHAQ, ITGB4, WDFY2, CXCL2, PLEKHN1, FAIM2, ERC1, MCAM, PPP3CC, OSMR, PLD3, PSEN2, RNF157, EIF2AK2, GABPB1, CUL1, RASA3, IFNGR1, BIK, PUF60, NLRC4, CHIA, MERTK, PRDM2, USP31, DDR2, EGFR, ALK, FOLH1, CX3CL1, ENOSF1, MED13L, TICAM1, ABI3BP, AMPH, DLG5, ITPKB, MYLK, ARHGAP1, TFPI, MINK1, GNG2, EEF1A2, PFKP, BMP7, CRKL, MAP2K1, LDLRAD4, APC, STK40, RAB33A, CRLF1, HAMP, IGF1R, IRF7, SFRP5, SOS1, NRXN2, NGEF, PAK3, PHLPP1, RALB, IKZF1, IHH, COLEC11, ITGB8, MAEA, CPEB4, NRG1, HNRNPF, FRZB, PRELP, SIAH2, CFLAR, ACTN2, SOX8, SEMA4D, MEGF10, DUSP5, SHC4, FOXO1, RFTN1, VAV2, ALB, EIF2AK4, ARHGEF19, CCDC93, BIRC7, PPARA, COL5A1, CREBBP, CSNK1G2, SH3RF3, PRCC, CCNB1IP1, C3, MTOR, FNIP2, ABR, RIT2, KPNA1, KCNB1, PSMD12, CREB3L1, LTB, AGPAT3, PRKCB, ZBTB4, COL1A1, HS6ST1, ATG16L2, VSNL1, CIT, MCF2, COL1A2, LEP, ACACA, VOPP1, APBB1IP, ACKR3, CMTM7, ARHGEF3, GRID1, FXYD5, CCND3, MME, THRB, EYA4, PAK6, SULF1, SST, ASAP1, LY96, CACNA2D3, FAXDC2, IGFBP5, ZFP36L2, ZSCAN9, PAK1, ARHGEF4, BMP4, DOCK2, ZNF385B, BMPR2, ITGA4, CHMP2B, NDRG1, CRH, DDC, PRLR, CYCS, FABP1, CHRNA3, HGS, MET, HCK, CYFIP1, RUNX2, TRIO, MYO18A, NLGN4X, LARP4, FA2H, LRP5, PRKN, SNX8, NFE2L2, FGD1, PLAC8, EHBP1L1, POLR1D, WNT5A, SAP30BP, SERPING1, CDK4, JMY, FGFR1, ZEB2, TOR4A, MAP2K6, PPP1R13L, GTF2B, PML, NUB1, TNS4, GHR, WIPI2, PPP2R2B, MAEL, FGF8, CAMK1D, RASGRF2, CSNK1A1, GCLM, ITGB2, WWOX, PIK3CG, PDPN, COL14A1, IGFBP2, PARVG, RXFP2, P2RX1, DNMBP, TMTC4, KCNIP3, NKX2-3, RTN1, CLEC4A, PRKCZ, ETV6, GDNF, CASP1, MOXD1, USP36, ARHGAP25, DLX1, ATCAY, MPO, ELP3, SGMS1, CACNA1D, MAP1LC3C, HPN, VWF, NGB, MGLL, DAP, NUAK1, SPATA2, MAP1S, GNG7, MAP4K4, FCAMR, TSC22D3, FGF4, NOTCH1, PIH1D1, RIN2, TSLP, IKZF3, ARHGAP18, SLC39A10, CARD9, TBX1, KLF11, ERBB2, QTMAN, SLC22A23, TXNRD2, AUTS2, TP53, JAK3, ARHGAP10, USP28, MICALL2, UNC5A, WNT16, PPP1R8, GJA1, IGFBP1, GAK, RTN4, CCR7, KIF1B, NEURL1, CLEC7A, ELMO1, ANXA4, TPD52L1, ACVR1C, LPIN1, NTRK2, ATG7, RARG, LGALS14, HDAC1, PREX1, C3AR1, ABTB3, TMED10, MRAS, CUL3, ANTXR1, KRT13, GDF15, PTK2, CHL1, IP6K2, OXR1, SHH, CDC42EP1, YAP1, MEF2C, UBE2C, MITF, FBLN1, SLC3A2, RNF216, VAV1, CTSH, ACER3, GFRA1, SP1, AEBP1, CDC25A, SYTL2, PLEKHO1, PRDM9, CD1D, FOXE3, PDCD10, SH3RF2, SLIT3, SLC6A6, IL16, CD3G, FAP, RPTOR, CTSS, DPP4, NR2E1, TNFRSF1B, BCL11B, VTCN1, GIMAP8, HRAS, PTTG1IP, PKHD1, CALB1, CASR, IGF2R, ALX4, PTPRC, ANXA1, PNMA5, GRK5, ITGB5, MCF2L, ANXA2, ANGPT1, NUDT1, VASH2, BMAL2, GLI3, NTSR1, GFAP, GATA3, NRP2, ARRB1, BTG2, NOX4, HMOX1, IL1A, TGFBI, FATE1, IL1B, SRP9, MTCL1, NANOS3, GRM5, CASP8, MTA1, PLAGL2, NOD1, FFAR4, SFRP2, NOS3, DUSP9, CDK2AP1, PRNP, ATG10, ZMIZ1, CARS1, NMNAT1, CXCR3, ATN1, CD160, TRPC5, GJB6, STAMBP, MAPK8, KDM2B, IL20RA, PCDH1, PCP4, ZMYND11, HMGA2, FZD5, ARHGEF17, BLCAP, ITGA2, TIAM1, VCAN, BIRC3, IL1R1, EN2, ANO6, TRIM35, MTNR1B, ARVCF, CAPN8, ADA, CYTH1, ABTB2, HLA-DRA, BRSK2, FAM162A, DGKQ, HLA-DPA1, ST14, CRADD, ELANE, FYN, ADCY10, XKR6, CHI3L2, CECR2, ST6GALNAC2, SLC5A8, CD74, KIAA0930, SLC6A12, CARD10, ROBO2, GRIK2, TBXAS1, PPIF, SPTLC3, YBX1, EN1, PDE3A, ATG5, EPAS1, UBE2Z, FGF2, ABCC1, FOXP1, PGD, ADAM8, SH3RF1, TM4SF1, CARD11, SREBF1, GHRHR, TNFAIP1, HCLS1, SEMA3A, PTPRE, ITGA6, HADHB, SHC1, CIDEA, AKAP6, TMEM117, ACTB, PBX1, GCLC, KRT20, GPD2, NFIX, GAS1, MAPK8IP1, ACSL5, NME5, NLRP3, HDAC2, MSN, SEMA5A, NUPR1, AMBRA1, ATP2A3, TGFBR1, BHLHE41, PTPRZ1, GDF6, EPS8L1, SKAP1, ITPK1, PEX14, PROM1, FLT4, IVNS1ABP, KALRN, SEMA6A, BMPR1B, PNMA2, NCOA1, IGF1, PRB1, NUDT4, FHL1, KRT8, BUB1, SGK1, PDE1A, PLK5, GNAL, SERPINH1, AR, EXOG, ASIC2, FBXO21, LANCL1, CLK2, DRD3, BRAF, PPP1R9A, MAX, PERP, TNFRSF8, ELF4, NEDD4, FBN1, AKNA, PAK4, ZBTB16, EPB41L3, ESPL1, ARHGEF16, NTN1, GRID2, TMEM263, CUX1, AATF, P2RX7, PTN, PRUNE2, ARL4C, TESC, RPS6KA2, CACNB2, MGAT1, CDKN1A, PALM, COMP, BMF, TP73, PACS2, SLC1A5, NRBP2, PIGR, MECOM, SLC1A4, RAB2A, SYNGAP1, SIRAL2, TFR2, BRD4, NMT1, ATG4D, ATOH1, GOLPH3, RALGPS1, SNAI1, TNFRSF10D, MMP12, DSC2, FAM171A1, BCL2, COL17A1, HDAC4, PDAP1, AIFM3, ATG12, RBM17, GRN, ARPC1A, FSCN1, MUC1, AXIN1, DNMT3A, LDHD, TRPM6, FAF1, KCNMA1, AKT1, NRG3, CARD18, DLGAP1, TFAP2A, HIP1, WT1, CP, ABL1, EDEM1, CDH2, COL15A1, SVEP1, CORO1C, TNFRSF1A, WNT10B, FBXW7, CAB39, CAMKK2, GLO1, PTGFR, ZBTB7A, BMP5, INPP5D, SLC6A3, GNGT1, PIAS1, AKAP12, TPBG, HIBADH, LPCAT1, KRAS, WNT1, MAP3K5, FCMR, CEBPG, AKAP13, PNMA3, GSTO1

Column: Table_6.xlsx-dmp34-gene
Caption: 5 clusters. 1478 differentially methylated genes and 5260 differential methylation sites were uncovered ( **Table S6**)  Click here for additional data file
Genes (654): TESC, RASSF3, RPS6KA2, PPP1R9B, EEF2K, MPPED2, PRKCB, VSNL1, STAT3, WNT11, NISCH, NLK, EGFR, JADE1, SEMA4D, CCM2, CSF1R, FOXO1, CD40, KMO, LRP5, GNA13, GSTP1, EPS8L1, PLEKHN1, GNB1, CD69, DOCK2, ARHGAP25, IL6R, IRF7, NUPR1, CMTM7, COL14A1, CCL2, ACSL3, AIFM2, HIF1A, SGK1, ALOXE3, IL16, ERLIN2, GDF15, SEMA6A, GINS2, PPP3CC, GRAMD4, WIPI2, COL17A1, DPP8, ADCY1, GJB6, FSCN1, ARRB2, TKT, GZMA, SGMS1, KALRN, CAMKK2, STAT6, BRD4, THSD7A, TNFAIP8, GNAI2, ACTN2, NQO1, RYBP, PDPN, GOT1, ATP8A2, GAL, SLC75A1, KRT8, EFNA1, BCL11B, SH3RF3, NUAK2, CPEB3, HDAC1, ITGB6, CCL13, RHOD, GSTO1, DAPK1, HIP1, HSF1, LRBA, VAV2, FAIM2, ADAM12, DST, JDP2, EDEM1, PXT1, RPS6KA1, BMP5, NRP2, NSMAF, NRG2, SREBF1, INHBB, RYR2, OPN3, AHCYL1, CAMK2D, PRICKLE1, ACSL1, VWCE, RIT1, ARL6IP5, MAP3K5, PPP1R9A, TPD52, CORO1A, ANTXR1, SYNGAP1, PDE1A, NAPEPLD, GULP1, NOD1, GPRASP3, STXBP1, SLC7A11, CIT, WFS1, PALD1, PRKAA2, CCDC93, ZMIZ1, PDAP1, SHANK2, TFAP2D, TMC8, SEC63, ARHGDIB, BMAL2, KCNMA1, TP73, SLC11A2, NTF3, CD28, TMED10, TSLP, ITGA4, PHLPP1, CLPTM1L, SIRAL2, G3BP1, PIK3R5, ITPRIP, ELP3, IL17RA, GFAP, MCF2L, CHST11, PTPRE, CFDP1, FGFR2, TRIM35, FYN, LPCAT1, RASSF2, TFAP2C, CBX4, EML4, CASP1, ESR1, PPP1R18, SEMA5A, GLI2, ETV6, SULF2, WNT4, ZBTB7A, SHH, IKZF3, EVA1A, FBXO21, ANP32A, ARHGEF4, CTSH, ASS1, CLDN3, ARHGEF6, NOTCH1, WNT5A, AGT, KCNIP3, RET, MAP2K1, SRPK2, ACACA, CDK6, TXNRD1, ZDHHC3, LRP1, KRT14, GATA3, UNC5A, PDE6G, ASAP1, SLIT3, PPP2R1B, DUSP6, NEK6, SPP1, SERPINB2, STK24, NPC2, SELENBP1, PARK7, CAB39, NRG1, SFRP5, AKAP13, MGAT1, TRIO, VCAN, BNIP3, MALL, ZMYND11, FTMT, GPNMB, LGALS7B, TGFBI, STK10, FANK1, BRSK2, RUNX3, PRKX, USP31, MYL6, NTN1, SFRP2, PTN, HMGA2, HSD17B4, TNFSF10, HGF, DNMBP, NMNAT1, RALB, SYK, OLFM1, BFAR, PRKCZ, MYLK, CDH5, FZD5, DPP4, CACNA1I, EHBP1L1, LIMS2, CALCOCO2, GDF6, CYBRD1, CYB5A, RNF183, GALNT2, RIN3, LITAF, FOXP1, TP53BP2, NOX1, ARHGEF12, TFAP2A, DNALI1, ARF6, TERT, POLR1D, PFKP, NME5, TWIST2, ATP7A, HDAC4, DDR2, SP1, CYFIP1, ITGB4, RUNX2, SLC39A10, ARHGEF1, MAPKAPK5, MYO18A, SLC6A6, DOK3, GLRX2, PROC, MAEA, PRKAR1B, DNMT3A, TJP2, MICALL2, PTPRK, IGF1, ARRB1, LIMS1, ABCC3, ATP2A3, BTG3, SOS1, WWC1, CUX1, CCL11, CLU, CDH3, NRBP2, UVRAG, MECOM, ORMDL3, CSRNP1, NKX2-3, PRDM2, DAB2IP, SLAMF8, FAXDC2, PUF60, ZBTB4, TIE1, GPT2, HIPK3, CAMK2A, RGS1, RFK, SULF1, ADCYAP1, PXDN, PML, IRF2, PRLR, TFAP2B, UNC5B, RPTOR, NRXN3, UBE4B, MINK1, PIK3CG, PRKAB1, USP36, NFE2L2, BMPR2, ITPKB, CKAP5, CORO1C, PRKCE, IVNS1ABP, ACKR3, GBE1, ARVCF, RNF157, GAS1, ARF1, SACK1F, INPPL1, YWHAG, APBB1IP, GNG7, SMAD3, JAK3, WT1, CREBBP, APLP2, CRADD, AGPAT1, TBC1D2B, SPDEF, RUFY3, KCNB1, GNPNAT1, LPIN1, LTB, TWIST1, ARHGAP1, RHEB, TEK, CLDN8, CXCL2, BCL2L1, DNAJC5, FAM171A1, BMP1, AHR, RASSF5, TGFB2, SLC22A23, SERPINE2, CYTH1, HLA-E, HCLS1, ERN1, LOC728392, PAX7, PAK1, ITPK1, DHCR24, DNAJB6, CCND1, IL31RA, NOX3, STAMBP, TNC, COL4A2, EPAS1, AXIN1, RAB8B, LRP2, BLCAP, NLRP1, TBXAS1, TOX3, LDLRAD3, HNRNPF, CFLAR, TMEM117, CSF2, GRK5, SLC4A1, PTK2, SDC4, NT5E, PICALM, SERPINA1, CX3CR1, SEL1L3, P2RX1, ADARB1, CAMK1D, FOS, PDGFRB, PANX1, CARS1, ADAM10, IL1RAP, ITPR3, ARNT, NEBL, CYP1A1, PTPRN2, NRXN2, SRGN, GLI3, DLX4, ERC1, IRAK2, PKHD1, MGST1, VCAM1, ABCC1, GAS2, GHR, MGMT, PPP1R13L, PCSK5, PLEKHG5, QSOX1, APOH, YWHAB, CD1D, FLNA, PAX2, RASA3, ENO3, SLC2A1, MUC1, MET, RAPGEF2, TMIGD1, ALK, COL5A1, HTT, PIK3R1, ROPN1L, PIGR, TNIP2, PLD3, AGO4, TNS4, GRN, GRM4, MAX, OAT, PAX3, MTCL1, DAPK2, RFTN1, PDK2, CUL1, LPL, ZEB2, RIN2, NFATC1, LAPTM5, RHOB, TNFAIP3, RGS10, TGFB1, TCF7L2, CECR2, WWOX, APOB, CAPN8, DEDD2, CTC1, MED13L, PPM1M, LEF1, CHRNA7, LYN, ARPC2, YY1AP1, MMP7, FGF8, THRB, ELMO1, LCP2, GDNF, HMOX1, SLC25A16, TXNRD2, ECE1, MARK3, CELF2, MCL1, RARG, GLO1, FNIP2, SOCS2, PTGER4, CREB3L1, TCHH, RXRB, ARHGEF19, SPARCL1, PACS2, VDAC1, ATG10, PSMB9, XRCC2, RNF216, ADCY10, HADHB, TIMP2, NR2E1, APC, ARHGAP18, DLGAP1, MAP4K4, PIK3CD, FHL2, FAS, TBC1D9, FNBP1, VOPP1, TP53AIP1, C3AR1, CDKN1A, AGAP2, FN1, KANK2, ZNF385B, MERTK, PAM, NCK2, PNMA2, AKT1, FMN2, STAT5B, PRKCH, CCND2, MGLL, ANGPT1, DNASE1L3, GPD2, PTPN18, ERBB3, UBE2Z, RAC1, FAM162A, CARD16, TRAF1, ERBB2, P2RX7, NOX4, PPP2R2B, PRKCA, ACVR1, RAB6A, DLX1, TPM3, OXSR1, NR2F1, LAMP3, MTCH2, SP3, ATP8B2, NUAK1, FRS2, DAP, PREX1, TIAM2, XKR6, IGF1R, ALB, AATF, GFRA1, MTOR, ARNT2, DSC2, MFF, WNT7A, PEX14, ACER3, C1QB, ZBTB16, PRKDC, PBX1, HPGD, EN1, ACSL5, ACTN1, TSC2, GOLPH3, INPP1, ABR, TP63, DOCK1, RTN3, TREM2, MYH9, ANKRD11, PSEN2, CHL1, EN2, ARPC1A, HELZ, CARD14, INSYN2B, IRS2, ARHGEF16, SLC1A3, PMEPA1, SEMA3B, IL1B, ANXA4, MSN, ATG7, CIDEA, ABTB2, ITPR1, TGFBR2, LCK, HEY2, YBX3, SYNGR2
